Gene lists read by software from the paper's tables and supplementary files (Rummagene). Names were converted to human gene symbols, whatever the organism studied; row order is not kept.

Genes (1992): NIT2, TSSC4, NDUFAF2, TRIM25, M6PR, PPP1CA, TP53BP1, TACSTD2, ANP32B, HNRNPF, RCC1, SRSF9, CDK12, HLA-B, AHNAK, GIGYF2, PVR, DNM1L, COX5B, KIF15, FAU, KIF2A, NUFIP2, HNRNPH3, PFKP, CPOX, EIF5B, CHMP4B, TAGLN, PATL1, EPB41L2, COPS4, PRKAR2A, TMSB10, GSKIP, GLRX3, AK1, MFAP1, UGDH, ABCE1, WASF2, GPATCH11, MEA1, PTMA, GATC, SRM, BOD1L1, MTHFD1L, ENO1, TOM1, AATF, KIAA1143, PLAA, CKS1B, SEC16A, MDH2, NOPCHAP1, SLC1A5, RPL24, RBM8A, CLTB, MCM2, RUVBL2, RPS18, RSL1D1, ACAA1, YWHAZ, CLIC1, GTF2I, RABGAP1, TPBG, C9orf40, EEF1D, ACOT7, SNRPE, ADA, PICALM, MBNL1, IMPA1, PPIA, NANS, CREB1, DYNC1LI1, RPS6, ASNSD1, ERGIC1, ZFYVE19, RPS11, PPP1R14B, RAB1A, NSRP1, MARCKSL1, ATP6V1B2, NHERF2, ENO2, SQSTM1, HMGA2, RPL7, EBNA1BP2, RABEP1, PTK7, RPS16, OSTF1, S100A4, CCT7, TRIP11, FN1, ARHGEF5, SDF4, BCL9, ASRGL1, API5, BCL10, OSBPL11, BCL7C, IK, GPN1, PPA1, ZNF185, PDRG1, DDX27, LAMP2, GYG1, DECR1, MAPK1, NME1, EMC10, ARHGAP1, SNW1, TIMM50, WTAP, RBM25, SPAG9, HNRNPA0, RECQL, CEP170, ATP2B4, UPF3B, ARGLU1, TPD52L1, NIPSNAP1, UBA2, PLCB3, DDX39A, RAB21, AAMDC, AFAP1L2, DNASE2, HEXIM2, FUS, TXNDC5, FARSA, HADHB, PDLIM7, GMPS, NDUFS4, ZFAND6, RPL9, POLR2M, NUCKS1, F11R, TARDBP, DBNL, ZC3H4, LAMTOR5, UBE2L3, PSMA3, AGRN, TOX4, PLS1, PGLS, NUP98, ATP5PO, CTTN, PUM1, RPL23A, ATP1B3, UBA6, CEP43, SNX12, ETHE1, ZNF638, PDLIM5, CPPED1, YBX1, FKBP5, JUP, AKAP9, RAI14, RPS27, BAG3, PSME1, PBXIP1, MYH14, SF3A3, CMPK1, REEP5, ZC3H18, SOD1, SAFB2, OGA, PTCD3, NGRN, SERPINB1, PIK3C2A, CD44, GRHPR, LMNB2, WDR44, DDX5, RPL35, ATP5F1D, MAP7, HMGN1, TFG, LRRC47, GINS4, GOLGA4, DFFA, TOP1, UBE2M, MXRA7, RTN4, ZNF148, ATRX, RPL29, ARHGEF16, RPS19, AIF1L, ADH5, HEBP2, PPM1A, CHMP4C, UBE2O, NPM1, AKR1B1, PTRHD1, GANAB, NXN, BUD13, RRP15, RPL17, PABPC4, PBDC1, CAD, PSMD8, SLC25A24, GOLGA2, COL9A2, KRT18, SCAF11, SEC31A, RNF214, PPM1B, DRG1, BCAP31, GCSH, NOC3L, DSP, SARNP, MRTFB, SRSF3, VBP1, VASP, NIBAN1, TLN1, TNNC1, RHPN2, GLS, LARP4, PMPCB, STAU2, PGRMC1, UBA1, MAPRE1, BLVRA, UPF1, PHLDB1, RAB11FIP1, SDC4, ECH1, CFL2, PNISR, PGM1, PPP1R18, SNRNP70, ABCF1, INF2, PSMA6, ACTN1, ETFA, PPP2R1A, LSM14B, PPP1R12B, SPC24, RBM42, NT5DC1, RAB8A, NDUFA2, RPL7A, ARCN1, NCOA6, NCOA3, ERP29, KGD4, CHCHD4, SH3GL1, NID2, ENY2, SH3GLB1, CD2AP, NMI, GBP2, ACIN1, LTV1, DDX1, USP14, FABP5, CAAP1, PLXNB2, PSAT1, MANF, ISG15, SF3A1, BCAR1, SP100, VTCN1, TGM2, WNK1, C19orf25, ACTB, XPNPEP1, RRM2, MRPS23, MRPL41, LSM14A, PPP1R12A, LAMB1, STX12, MYL6B, PRRC1, EPS8L2, NMT1, ZC3H8, SRP72, PSME3, PAPSS1, MIX23, ACTR3, POLR2D, ESYT1, POLDIP2, MAP1B, OGDH, SRP9, GPALPP1, CDC42EP4, COPS3, URI1, LRPPRC, SRP68, CRYZ, RCN2, EIF4G2, EIF4A1, SERPINB9, NHERF1, RPL23, MUC1, NIBAN2, KIF1C, DPY30, EIF2AK2, NMD3, MKI67, TSTD1, RALY, LMNA, MISP, SRSF2, FAM107B, GRN, GOLGB1, ERAP1, RPLP2, IPO7, TOMM34, MSH6, EPS15, SLIRP, VIM, U2AF1, RANGAP1, SAR1A, ME1, UBE2H, DYNC1H1, RAN, KHDC4, UQCRC1, SCAMP3, PEX14, CCDC6, HGH1, MEF2D, PRDX4, VCAN, DEK, CCDC186, TXNDC17, DNMT1, STAT1, PSMA2, OCIAD1, CYRIB, TRMT1, AVEN, GOT2, WIPF2, NAPG, KRI1, NELFE, RPL4, HM13, MTMR2, SNAPIN, TUBB, DARS1, OSBP, FLOT2, PPP6R1, GSN, LZTS1, PRPF6, DARS2, PRXL2A, HYPK, H1-10, PACSIN3, LETM1, C1orf122, COA4, CC2D1B, STX6, TUBB2A, PDLIM1, CIRBP, RBM3, CKAP4, TACC3, IRGQ, LARP4B, BSG, STAM, HSD17B4, SPINDOC, CDV3, ATP5PD, GTF2E1, POLR1D, EML4, TIPRL, NBN, PJA2, GBA1, PPM1G, SPECC1, ANXA1, ZDHHC5, PIH1D1, CCAR2, ILF2, COPB1, ERICH5, CNOT12, PPID, NUDCD2, NSDHL, NUDCD3, PPP1R9A, LONP1, PLIN3, DDX50, ALDH1B1, PPIE, H1-3, MAP4K4, CTPS1, DRAP1, SRRM2, AHCTF1, CDC37, RANBP2, CCT3, NNMT, CNDP2, ALDH7A1, PACSIN2, UQCRB, APRT, PRCC, PFDN1, NPLOC4, SYNCRIP, NUP50, ATN1, NR3C1, TCERG1, NHSL3, SNX3, ITM2B, AFF4, DDI2, DDX46, SEZ6L2, UAP1, YAP1, BCL9L, ECE1, RNF113A, SUMO2, NUP35, BLOC1S2, IPO5, NOP14, BOLA2, HNRNPL, TSC22D1, CNN2, MCM4, SLC12A2, TOR1AIP1, GIPC1, IGFBP3, FAF1, EIF3A, CYB5A, RPL38, VAPA, DDAH2, ZNRD2, ZNF207, PRRC2A, PRMT1, PCBP1, TTLL12, ISYNA1, ZFYVE16, DDX17, HSPD1, RPS15A, PACSIN1, UCHL3, CBX5, NOP2, CCT5, MPST, TPP1, GLOD4, COX5A, YWHAB, SF3B4, RPL6, USP9X, CLSPN, CARHSP1, HGS, GSTP1, GSTM3, CNOT2, NUCLEOLIN, CAP2, RAB14, ARHGAP29, PPP1R12C, TOM1L2, SNRPD3, SRSF1, FTSJ3, PPIF, ADSL, TCEAL4, LDHB, GPATCH8, PRDX5, ARHGDIB, XRCC5, SON, RTCB, EIF4EBP2, TMX1, PSMD14, AARS1, AIP, MATR3, CCDC50, POR, PALM3, HNRNPR, PSME3IP1, TFIP11, SAMHD1, C1QBP, FKBP3, TACC2, PUF60, COL18A1, PSMF1, P4HA1, DAP3, FAM3C, GFM1, SDHA, EPB41L1, RRP12, GBP1, AHCY, MRPL49, RBBP8NL, CRYAB, PAK2, NUP62, PAIP1, EIF4A3, NDUFS1, FERMT2, GOLIM4, TUFM, NDUFV3, TGFB1I1, PPP1R7, RUVBL1, PCNP, SSRP1, NRGN, PRDX1, PRDX6, HSPE1, COX4I1, ATF1, UBXN4, TERF2IP, AHNAK2, OXSR1, RAD50, PGD, TBCE, FIS1, FBLIM1, DCDC2, CKAP5, MICAL3, AKAP8, SDE2, ALDH9A1, FKBP9, EIF3G, TRIM44, PGRMC2, RBM27, HNRNPM, GSS, VPS26A, S100A10, DDX23, ALDH2, PPP1CC, SMNDC1, PSMD12, SRSF11, NME1-NME2, ATAD3A, CBS, FLOT1, PHB1, SP1, MRC2, ADD1, NFATC2IP, ACAT2, SERBP1, FDFT1, VDAC1, HCLS1, CAPZA1, CDCP1, TPM1, TPD52L2, LEMD3, UBQLN1, ICOSLG, DDB1, RAB5C, PSMA1, GOT1, NUP155, LRRC59, QTRT1, CHMP4A, RBM17, HNRNPU, ALDOA, GART, NUTF2, PCM1, SNRPA, AIMP1, PSMD2, SPTY2D1, CC2D1A, CDH6, GSR, GDI2, REPS1, LAMA5, RABL6, NAA15, IGBP1, ATXN10, CASP3, ARPC5, GRPEL1, RABEP2, NACA, STUB1, FDPS, CRABP2, ARHGDIA, THRAP3, KLC2, VPS35, FH, AHSA1, PPFIBP1, H1-1, VTA1, COPE, LUC7L3, EIF3K, CDCA3, PPFIA1, VCL, PSMD1, P4HB, AMOTL2, GMFB, NUP93, STOML2, PUS7, MPHOSPH8, EIF1AD, ATP5PF, ZRANB2, CBL, NOL3, TOP2B, SERF2, NOP16, RTF2, DIAPH1, ARFGAP1, UPF2, SEC23B, URM1, NAP1L4, G3BP2, ANXA4, SDC1, ALDOC, YTHDF1, DDAH1, TMA7, CBX3, MTDH, CTSZ, PAFAH1B2, POLR2A, DENR, SRP14, LASP1, NUMB, EEF1G, PEA15, MYCBP, SART1, PLD3, PSMA7, TSC22D4, AKR1A1, CEP170B, MORF4L2, EIF2S1, MYOF, TRA2B, PSMD5, HSPB1, MYL9, TMED9, MTAP, USP10, FNBP4, CNPY4, MRPL40, ACAD9, MAPK1IP1L, SEC23IP, LMAN2, HSPBP1, VDAC2, CCDC97, CARS1, SND1, PSPC1, RNH1, CPSF7, NOL7, EIF3E, BLMH, CCT2, KNOP1, DBI, PRPF31, TUBB6, MED4, RPL19, MAP4, GRIPAP1, MSH2, PRPF40A, NEXN, ECHS1, BCLAF1, POLR1G, ACADM, TPR, ITGB3, NSUN2, NOSIP, PSMC4, PSMB2, TAF15, PKP3, GPRIN1, RAB2A, SEC22B, PCBP2, IMPDH1, WARS1, HSPB8, RPL22, CARS2, ATP1A1, ABRACL, NSFL1C, PARP1, TBC1D5, BZW1, DPP3, GMDS, DTNBP1, RAMAC, EEF2, MAT2A, AMOTL1, IGF2R, HADH, NT5E, DNAJB2, PRRC2C, DNAJB1, PYGL, PHACTR4, NDE1, PALLD, SPTAN1, CYCS, APEH, TGOLN2, PAFAH1B3, FLNC, LGALS1, PSMB3, SPAG7, AP2M1, MYH9, BAG2, PFKL, ALCAM, ALYREF, GMNN, ZYX, PFDN6, EFNB2, CSTF2, ENAH, THBS1, DYNC1I2, ISCA2, SNRPC, SEC24C, RBM14, DCTPP1, GRHL2, PDHX, STAM2, DUT, RPL8, KIF2C, MBD2, EFHD1, TPM4, IMMT, ESF1, H1-0, ACLY, OCLN, CPD, NDUFV2, TMF1, CHTF8, SAP30BP, CCT8, SGTA, PSMD11, SH3GLB2, GET3, PQBP1, YKT6, NCS1, CSRP1, LMNB1, ATP5ME, HNRNPAB, PPP1R11, ETF1, CLINT1, EIF3J, KNSTRN, NRCAM, PHB2, CRIP2, THOP1, YWHAH, CNOT1, HSPA9, TIMM13, RAVER1, SUGT1, RBM39, GORASP2, COMT, AKT1S1, XRCC6, ACTL6A, PRKAR1A, TALDO1, UGGT1, TPP2, PALMD, TFAM, FLYWCH2, MSN, CTNNBL1, IGF2BP3, NCKAP1, CHP1, EIF5, ITGAV, NUP43, HCFC1, BRD7, GLRX5, RPS28, MEAF6, ANAPC16, PKP2, CDH1, IMPDH2, ATP5F1A, PSMD6, HIBADH, CSDE1, SNRNP27, ATP5MG, CYGB, KPNB1, CLTA, OPTN, MYO6, RPRD2, ACTN4, TKT, DHX9, GOLGA3, FKBP8, ASPSCR1, PHLDB2, UBQLN4, PES1, QKI, NASP, NOTCH2, S100A6, NPEPPS, ANXA3, G3BP1, PCNA, CUX1, HNRNPK, CLTC, RRBP1, RWDD4, UQCC2, PDIA6, RPL5, KDM3B, SCAF4, RBMX, CAB39, SSB, FAH, PSME2, SUMF2, SCOC, REXO2, TCEAL1, CS, PXDN, SPATS2, PELP1, SF3A2, PDIA4, KLC3, MRPS34, PIP4K2C, CCAR1, GNG12, SHROOM3, GPI, DDOST, SSR1, ELAVL1, IWS1, PTPN1, RAB10, NUP54, RABIF, GBE1, SKP1, FAM32A, NUDC, CD47, LTA4H, ITGB1, FLNA, NIN, GLDC, LSS, UBL4A, ARPC3, AKAP13, KPNA1, DLST, EHD1, IDH2, TCP1, TCEA1, COPZ1, PNKP, CHAMP1, PSMD13, TTC1, PHAX, PDS5A, AP2B1, BCAT1, CHCHD3, PFDN2, EPS8L1, VARS1, SUCLA2, UBR7, PYGB, HEXB, FSCN1, LUZP1, DIP2B, CTBP2, EGFR, STX8, SRPRB, CCN1, ATP1B1, PPP1R10, PSMA4, APMAP, CUL4B, CAPRIN1, CHMP1A, MVD, LARS1, PPP1R13L, LEO1, PLS3, PPP1CB, BSDC1, YARS1, NDRG1, CPNE3, DDX21, CIAO2B, FABP6, HARS1, RPS8, ZNF768, PALM, C6orf132, LPP, CISD2, PNN, MCM5, MTPN, MRFAP1, CGN, RBBP4, PRPF19, POLE3, TIMM8A, EIF4H, H1-2, C9orf78, MDH1, IDE, ATOX1, GCFC2, RPS9, PRPF4, RANBP1, PFDN5, SLC38A10, MYG1, NUP214, MCM3, TMPO, TRIP10, RBBP6, MCM6, HSPA4, COL4A2, SOX17, AKR7A2, LAMC1, CKB, LRPAP1, DDX19A, LRBA, HYOU1, EIF2B4, BCL2L1, SERPINB6, DLAT, SRP54, FLII, LAMC2, YWHAG, PLOD3, HOOK3, PDS5B, RPN2, ANAPC13, TXN2, ARL6IP5, ADI1, SEC23A, SYAP1, NFU1, SLTM, LCP1, SNRPF, VAPB, TRIP6, NDUFA8, TOMM22, U2AF2, CDKN2A, INPPL1, CTNNA2, LGALS3, MPHOSPH10, YWHAE, TJAP1, RAB11FIP4, YLPM1, EDC4, GATAD2B, NAPRT, FEN1, VCP, SDSL, TFPT, ATP6V1E1, EZR, CCDC43, PKM, SCAF8, HMG20A, PYGO2, C1orf198, BLVRB, PRPF8, MCAM, PSMC5, C12orf57, PSMC1, MAP1S, CPVL, ACTBL2, SLC2A1, EIF6, CNN3, SSH3, EIF3B, ATP6V1H, LRRC40, PCK2, PSMD4, RAB7A, TNRC6B, DNAJA2, RSU1, UGP2, IPO9, GPKOW, UNC45A, HMOX2, KIF5B, CDC5L, LAMTOR1, SDAD1, RCN1, TPT1, BIN1, SH3BGRL3, CASC3, MARCKS, SNX2, PRMT5, NOLC1, CYB5R3, PSMD3, HSP90B1, PIN4, RUFY1, SOD2, GFPT1, SEC61B, ASPH, ZNF326, APEX1, ETFB, MAT2B, VAMP7, ARK2N, DDX39B, OTUB1, COA7, NES, FOSL2, ACTR2, ANXA7, HNRNPH1, SRSF6, SMC2, PAWR, PSMD9, CAST, COBLL1, SNRNP200, HAT1, SNAP23, RRS1, MYH10, CCDC137, KARS1, HSBP1, CEP85, PGAM1, KIF1B, TXLNA, ERP44, SNRPA1, ACO2, HMGN2, SUPT5H, ORC2, MINPP1, RAB6A, TBCA, UCHL5, RNPS1, FAM114A2, RPL3, RNASEH2C, VGLL4, RPS15, PA2G4, AK4, RPS24, GMPPA, SCRIB, CCDC85C, DHX15, CAV1, FAM120A, CANX, YTHDF3, ISY1, PIN1, TAX1BP3, NUP153, PML, AK2, RPS3A, BAG4, ATP5F1B, HNRNPUL1, GSTO1, KLRG2, TUFT1, NAPA, CWC15, GGCT, COPG1, RBMS2, PPP4R2, LAD1, ATG3, EIF5A, CDC42EP1, TES, LAMP1, SETD7, EFHD2, GCC2, ATP5IF1, RDX, BAG6, WDR1, PFN1, FAT2, OGFR, CAPZA2, WBP11, SRRM1, GPD2, ZCCHC8, SEC13, EIF3L, ARFGAP2, GOLM1, SRI, QRICH1, FAF2, CAPNS1, CDH3, CETN2, NDUFS8, CORO1B, AP1B1, PDCD5, ZWINT, MDC1, PTBP1, NUDT5, SLK, RPS25, UTP14A, TMOD3, ESD, RTRAF, ATXN2L, SUMO1, CAPZB, EDF1, PPP1R14A, FDX1, SUB1, EMD, INIP, ILF3, USO1, MAGED2, STMN1, ZNF593, RPS20, HNRNPH2, SH3BP5L, OLA1, ASNS, PXN, LYPLA1, L1CAM, EIF4B, PDCD6IP, TJP1, SRSF5, COPB2, FXN, LDHA, PDXK, UCHL1, TRAP1, ADSS2, S100A16, H4C1, GPHN, CCDC9, MAVS, STX3, PPP1R8, LRRFIP2, PPIL3, NUMA1, SVIL, RPLP1, NAA10, MPRIP, ANKHD1, AFTPH, MED10, GDF15, DERA, FSTL1, DLD, PGM3, H1-4, DNTTIP2, HNRNPA2B1, VAMP2, MAP7D1, RBM47, GAPDH, SCD5, SMU1, BAX, PRP4K, PPL, BZW2, RPL11, HPRT1, PPP1R9B, PPIH, TIMM8B, FKBP4, PSPH, COPRS, DNAJC2, TRIM28, EIF2S2, CD2BP2, PAF1, PMVK, NARS1, PRKDC, UBXN1, DNAJB11, UMPS, SCEL, HSPA5, H1-5, TACC1, ASAH1, BUB3, WRNIP1, DAG1, MIF, EPHX1, CFDP1, SUCLG2, MTHFD1, ATP6V1F, UBQLN2, MVP, TXN, HTATSF1, DSG2, TRIOBP, ANP32A, RAD23B, RPS2, WWTR1, FSAF1, NCSTN, PDIA3, PCDH1, HS1BP3, ATL3, LNPEP, MRPL50, HSPH1, LARP1, RAB3D, S100A11, ANXA6, PLEC, GAA, BAIAP2L1, TSR2, RCN3, WBP4, ERH, CNOT3, PSMC6, SF3B3, DLGAP4, BTF3L4, CTTNBP2NL, FAM50A, HUWE1, APC, SRSF7, RBM15, EHBP1L1, ABLIM1, PROM1, PTK2, LUC7L2, PRR15, ARFGAP3, GOLGA5, COTL1, RCC2, UBFD1, LZIC, HMGN3, RPN1, NOP58, TMED10, KIAA1217, PAICS, POLR2I, UBAP1, PHGDH, ANXA5, KIAA1191, CHMP2A, CDK5RAP3, CTNND1, PSMA5, TIMM44, ZNF143, IRF2BP2, PTPRJ, RPL10, CAND1, GSTK1, HINT2, RPS21, MAP2K1, PEBP1, DCUN1D1, PARK7, UFM1, PEPD, DNAJC9, IKBKG, PPP6R3, CAPN1, MRPL47, SF3B2, AP2A1, DBN1, TAF10, DOHH, PGK1, PNP, GFUS, AMPD2, TAGLN2, TMEM214, GSPT1, ATIC, METAP2, RAD23A, HSPA4L, SHMT2, ACTR1A, ARPC1B, NHP2, ERCC6L, TJP2, ANLN, RNASET2, EIF2A, NONO, PTGES3, FKBP2, FUBP1, DDX54, LGALS3BP, NDUFS3, IDH3A, SNAP29, GRSF1, CPSF6, COX6B1, PSMB6, PHRF1, POMP, PLOD1, GNPDA1, CUL2, HMGCS1, CBR1, GTF2F1, GNL1, RWDD1, KIAA1671, CADM4, PKP4, SUPT16H, PCBD1, SRSF4, CLIP1, CDC42, RSRC2, RPL10A, NOP56, ARF5, APLP2, SRRT, CAPS, RPL7L1, TARS1, TFRC, CRK, LAP3, SH3KBP1, SCFD1, FAM162A, BRD4, HSPA8, CALU, CDK1, NAP1L1, GNS, RBM6, SCP2, SAE1, CUTA, NRBF2, HNRNPDL, SSBP1, HMGB2, SCRN1, NAGK, RBPMS, LSR, ZC3HAV1, FASN, DDX47, CNPY3, ARHGEF18, BOD1, PRDX3, PDXDC1, ACAT1, DDX6, CSE1L, IKBIP, TWF2, HDGF, LEMD2, OAT, BCCIP, CTSB, TUBB4B, MAN2B1, MIEN1, BID, LSM8, SART3, ANXA11, CTNNB1, ERC1, ARHGEF2, EWSR1, DCTN2, PIR, TBCB, RPS7, HEBP1, USP5, TSC22D2, EHBP1, UBE2V1, SRSF10, CCDC124, EIF3I, PDHB, POLDIP3, ZC3H15, RFX5, CTSD, LRRFIP1, YWHAQ, SNRPD2, TPI1, ZPR1, PSMB1, CERT1, SLC4A1AP, CTNNA1, TIPIN, RPS13, SLAIN2, LENG1, HSP90AA1, UBXN7, SH3BGRL, DYNC1LI2, CCDC9B, RIC8A, STRN4, UBAP2L, U2SURP, ARID1A, HMGA1, RELCH, DDX42, MCM7, NRF1, SPTBN1, HEXIM1, BMS1, THYN1, YBX3, ALDH18A1, DPF2, CHD4, ENSA, ADAR, ARF4, ACOT9, HSD17B10, CDC42EP5, EIF4EBP1, SMS, PABPN1, SYNRG, PPP2CB, USP7, HK1, NGLY1, STK3, CCT4, NUSAP1, TPD52, S100A14, AKAP12, KHSRP, SHC1, RPRD1B, CLIC4, ARPC2, PPP3CA, CACYBP, SSR4, PTMS, LIN7C, DHPS, TRAFD1, ACP1, EEF1B2, CFL1, AIFM1, UBAP2, SYTL1, DIDO1, RNPEP, FHL3, MECP2, PFDN4, G6PD, DKC1, CAP1, S100A13, PLBD2, RPL21, STAU1, BCAM, HIRIP3, ACBD7, GABPB1, RRP9, CDC26, BCAS2, HSPG2, PDLIM2, FILIP1L, ACADVL, TUBB3, TWF1, ADNP, CZIB, EPRS1, IQGAP1, PSMB4, RNF181, PAX8, EIF3F, KPNA3, SCAF1, CORO1C, SYNPO, AAK1, HTRA2, PDAP1, EPPK1, CCDC86, BASP1, IGF2BP2, EPCAM, PPIC, RPL31, YBX2, BANF1, RBP1, DHX38, RNF114, PSMC3, SAP18, TIMCC, MAX, PAPOLA, RPS14, CENPF, ADRM1, STIP1, RPS3, VAMP8, CNN1, GPATCH4, RPL15, CRKL, CAPN2, PRKRIP1, LSM3, SZRD1, STIM1, IDH1, NFYB, LBH, LIMCH1, MRPL12, RHEB, SNX5, RBM12, XPO1, UQCRC2, FKBP15, PEF1, CHMP5, SPR, HSP90AB1, TRMT10C, RBM10, NENF, CRTC1, LLPH, CRIPT, BICC1, HSPA1A, LSM1, TIMM9, EEA1, ASS1, OXR1, SF3B1, PSMC2, GLO1, USF1, PGM2, SLC39A10, BICD2, RPL13, HP1BP3, CCT6A, AGFG1, CAPG, NRBP1, GADD45GIP1, GID8, HADHA, BLOC1S3, RSRC1, RPS5, SERPINH1, CHTOP, GDI1, KHDRBS1, ARPC5L, BABAM1, TNPO1, SKIC8, MRPL54, CALR, EIF4G1, YTHDF2, LIMA1, PAIP2, MTA2, SPATS2L, ICAM1, KTN1, EIF1, RARS1, CIAPIN1, XRN2, POLD1, CCNB1, FIP1L1, NQO1, RTF1, PPIB, ARPP19, SLC3A2, LMO7, FARSB, PALM2AKAP2, ADD3, STRAP, HDLBP, MACROH2A1, BMP2K, HNRNPD, ATP6V1A, NUDT21, FTH1, CRTC2, PPHLN1, BAD, SLC25A5, MED1, DNAJC8, FAM114A1, GLB1, BYSL, PRRC2B, SORD, TNFAIP2, PABPC1, MAP7D3, SEPTIN11, DDRGK1, SFPQ, EIF3M, TK1, NAA50, PRKCSH, SRA1, LAMA3, UBE4B, SFN, KLC1, CHERP, COPA, TIMM10, APP, PCMT1, DR1, DLGAP5, HINT1, NIF3L1, CNPY2, CLNS1A, NUCB1, MIER1, NSF, BTF3, PRDX2, SURF6, MACF1, C1orf52, PSAP, PDHA1, SLC34A2, ABHD11, STX7, HNRNPC, EPN1, EFTUD2
Column: mmc4.xlsx-OVCAR-4-Symbol

Genes (1547): SEC61B, RNASEH2C, MDH2, FNBP4, RPL35, MRPL12, RBBP8NL, STRN, TSSC4, RPLP1, FN1, TIMM9, ATP5F1D, FOSL2, NARS1, COXFA4, SHMT2, LARP4B, GOLGB1, RBM14, BCLAF1, ARFIP1, RPS8, HSPA9, IK, RPL6, HEBP2, HSPA8, RAD23A, PPP1CA, SNRPA, NIFK, RCN1, TRIP10, PPP1R12A, PGD, CAPZA1, IDH2, TOX4, LUC7L, CDH3, NBN, CREBBP, UBQLN1, MPHOSPH8, ATP6V1B2, HGS, BOLA2, MRTFB, VCP, MRPL40, CCDC43, MCFD2, PPP1R13L, MAPK1IP1L, ANLN, DNAJB1, PVR, MORF4L2, PFDN1, PES1, BCL7C, EHBP1, GRN, RNF113A, MAVS, GTF3C4, H1-0, CSTF2, KTN1, NHSL3, SRP72, MIF, SGTA, DPY30, ZNF644, NUCKS1, FAM32A, FLNA, GATAD2B, DBNL, RABGAP1L, FKBP15, RCN2, USO1, ASAH1, STX6, ERH, CANX, DDX17, NHP2, HMGN1, TPD52L2, SPRR3, ACTB, FRS2, PUM1, EIF4H, STK3, LARP4, MIX23, HP1BP3, UPF3B, GPALPP1, HNRNPA3, ITGB1, DHX9, SSNA1, PAPOLA, TMSB10, KRI1, ENY2, INIP, TPD52L1, NFATC2IP, MSH6, PPP1R8, GAK, TMA7, RREB1, CCDC85C, PRRC2A, SNRNP70, DTNBP1, NGLY1, C1orf50, WDR44, EIF4G1, G6PD, DBNDD1, TXNDC17, SYNRG, ABCF1, HNRNPDL, ZFYVE16, GRPEL1, TRAP1, API5, PEBP1, PHF3, SARNP, PPP1R11, DDX5, SDHAF2, SLC9A6, UGDH, EFCAB14, HEXIM1, SERF2, CDC26, VBP1, PPL, CLIP1, PAWR, BTF3, LDHA, HNRNPH1, RPRD2, BANF1, IPO7, TBCA, RIMOC1, PARK7, PEA15, DYNC1LI2, TXNL1, MRPL52, OCLN, TAF7, STIM1, PKP3, SH3BGRL3, GRHL2, CCDC9B, APLP2, ALCAM, ATP6V1E1, MAST4, BCAR1, CBX5, RPL12, RPL8, SCARB2, CLINT1, TFE3, RPS7, PABPN1, RPL19, TOMM22, GPATCH8, ALDOA, ZDHHC5, NUP93, DIP2B, TBC1D10B, GYG1, UBE2K, YWHAG, LBH, H1-2, RWDD4, BOD1L1, RAB10, SPECC1, HECTD1, RPL29, UBAP1, PSAP, UBAP2, EWSR1, CAPRIN1, RPS19, BAG2, GLB1, SLC17A5, NME1-NME2, GAPDH, CDC42EP1, NUP62, RSRC2, RPL11, GPKOW, ARHGEF18, STIP1, MICAL3, HIBADH, GSPT1, SRXN1, RPS11, CAMSAP2, EPN1, PICALM, NIN, RPS6, RIF1, SERBP1, PGAM1, CEP85, SPAG9, NSRP1, TJAP1, YBX1, HMGN2, ATF2, ENSA, SERPINH1, VCL, MTDH, APEH, AFF4, RPS16, PPFIA1, WDR33, TFIP11, SNRPD3, PDS5B, RTN4, DAG1, COA4, WDR1, INPP5D, ADD3, GMNN, RNF213, IKBKG, PDCD6, AP3S1, CAAP1, RTF1, SON, PRCC, VCPIP1, PGK1, FASN, PSMC1, FAM114A1, DLGAP4, ITM2C, SPTY2D1, APRT, SF3B1, VDAC1, ATP5F1A, SWAP70, TIMM13, FUBP3, SRPRB, DDAH1, CFL2, GRIPAP1, NDRG1, IGFBP5, SASH1, ALYREF, CUEDC2, MATR3, XRCC5, NOL8, ANP32E, EMD, HYOU1, TP53BP1, KRT18, TPT1, MCM2, CORO1B, BAX, LIN7C, ANP32B, ANP32A, MARCKS, MSN, RABL6, ARPP19, CKAP4, MED22, SMARCA5, NHSL1, KPNB1, SART3, CRIP2, H4C1, IWS1, PGRMC2, DNAJA1, ICAM1, NUP98, NCOR1, RBMS2, SNAP29, S100A16, PUF60, SSB, MRPL49, FUS, NKAPD1, CUX1, CADM1, TACC1, PRPF4, PARD6B, BCAM, EPB41, DNAJC1, ARHGEF16, MED1, NONO, POLDIP3, HMGA2, WFS1, MAL2, FKBP4, DDX27, NUCB1, DDX23, SNRNP200, PSME3IP1, DSG2, ESF1, UTP14A, MCM6, RPS3, RPS13, GOLGA5, C12orf43, SLK, EDF1, EIF4EBP2, SLC1A5, ATF1, HSP90AB1, GPATCH11, GYG2, POLD3, CRIPT, AGRN, GLRX3, NPM1, RAB1A, ATP1B1, SCAF8, EPB41L4A, CSRP1, SFPQ, AIMP1, CD2BP2, KIF5B, NUCLEOLIN, MRPL34, CALML3, GPBP1, PRPF8, SRSF10, ARHGEF2, PIN1, CUEDC1, DKC1, LMNA, GOT1, PKP2, SRSF7, LGALS3, EFNB2, SLTM, NPC1, POLR2I, NOLC1, CALR, CAPS, PDLIM7, PQBP1, GOLGA4, RPLP2, RPL24, NIPSNAP1, KIAA1217, ARHGEF5, ADAR, HNRNPR, UGP2, EIF5, OTUD4, GOLGA2, RPS12, EHMT1, S100A13, ZPR1, LLPH, CHMP5, CWC15, MAPT, TFRC, SHROOM3, YWHAH, PPHLN1, OXSR1, METTL14, U2SURP, GORAB, WBP4, CDC42, TFG, ADI1, CDC42EP3, RANBP1, PPP1R9B, PLEC, ZC3H8, CDH1, NIBAN2, GLOD4, PSMC2, VGLL4, TLN1, SNX3, TERF2IP, LSM8, RPL7, LAP3, ANXA7, HMGB2, PCBP1, SUMO2, CKS1B, KIDINS220, EPCAM, LMNB2, IDH1, CDC37, TAF15, RAB2A, TUFM, EIF3J, RBMXL1, PRRC2C, PRDX2, SRP14, TXNDC12, PRDX5, RPS9, COX4I1, LAMP1, UNC45A, CNPY2, DFFA, BCL2L13, EPRS1, YARS1, BCAS2, OTUD5, RPL5, BZW2, MRFAP1, FSAF1, STMN1, TOMM34, STOML2, CAPNS1, RAB14, MCM4, HMG20A, UBXN1, HNRNPA2B1, TDRP, USP14, ABLIM1, SF3B2, TMOD3, PCDH7, AK2, TXN2, CBX3, PODXL, NASP, PAIP2B, CREB1, PPIE, CDK12, RTCB, SDC1, GPATCH4, KPNA3, DNAJB11, PFDN2, CLIC1, CTTNBP2NL, NUDT9, EBNA1BP2, SLAIN2, CS, CCDC137, NCOA6, PLS3, HSPD1, PCM1, CLTB, TRIM44, PRR14L, MANF, FABP5, CCAR1, NUMA1, COG2, TOP2B, THBS1, JUN, EEF1D, COL9A2, NUFIP2, PSMD11, MBD3, ATN1, KIAA1143, RPL31, EHBP1L1, FAU, IMPDH2, GPI, TJP2, TSC22D2, EEF2, URM1, HDGF, SPTBN1, AFTPH, CENPF, UFM1, CETN2, SUPT5H, RSF1, SOD2, YLPM1, CTTN, CCDC12, HEXB, PPT1, SLC7A5, NDE1, NRBF2, C1orf52, H1-4, EPS15, RCN3, PRKCSH, NDUFV2, ETFB, DCTN2, ZNRD2, SCRIB, BOD1, SRSF9, SLC4A1AP, TKT, RNASET2, UCHL3, SRRT, MCM3, HSPE1, RPL10A, ZCCHC8, GOLGA3, ADAM10, RDX, EPB41L1, PKM, LASP1, LAD1, DDRGK1, MTHFD1, JUND, ISY1, LARP1, ZFR, CTNND1, CLIP2, PAF1, SLC3A2, PDS5A, PDIA6, SDF4, SCAF4, SPATS2L, CCDC117, TTC1, EIF1AD, PPP4R2, TBC1D5, QRICH1, ANAPC13, MRPL54, PSMD9, USP6NL, ARFGAP3, RO60, PHAX, STX3, CRKL, ATP5F1B, PRRC2B, NUSAP1, LTBP1, UBL4A, PTMA, PSMD2, CYCS, EHD1, PIR, COPB2, TIMM44, GPBP1L1, CNOT3, CLIC3, UQCRH, CTSL, MIA3, EPS8L2, ERP29, SCOC, CEP170, ABRACL, RABGAP1, PCNP, EIF3G, TUBB, PRPF3, PTGES3, KIAA1191, COX6B1, ENAH, MARK2, RBM34, GORASP2, OPTN, SLC12A2, LUZP1, RBM33, EDC4, PATL1, CFDP1, DHX15, CTSB, RAD23B, NACA, RBMX, SMARCA2, TACSTD2, TPRN, SCAF11, POLE3, MED10, PSMC3, LAMTOR1, CHMP1A, TOM1L2, MDC1, STAM, SPINT1, ZC3H15, CDV3, DRAP1, HMCES, POLR3G, STUB1, TMEM263, ATXN2L, SH3KBP1, PFN1, FDX1, SMC2, CAST, CSTA, RALY, CFL1, ACIN1, DR1, TPM4, EIF3M, TIMM8A, PFDN4, RPS18, HCLS1, ARFGAP1, TSC22D1, EIF3A, PTPN23, SNRPC, CHMP4A, PSMA2, PFDN5, RPL4, ZC3H11A, HNRNPM, CNOT2, PTPN12, RANBP2, NDUFA2, ZFAND6, RPS28, SRA1, SPINDOC, VARS1, POP1, MAP4, FTH1, LARS1, NUP35, BCAP31, NELFE, NOP16, THRAP3, SNW1, EFHD1, NFATC2, BCL9, PRDX6, KHDC4, APBB2, PHACTR2, RPL36, KHDRBS1, H1-10, SRRM1, LIMCH1, PRRC1, CTNNBIP1, RBM6, MRPS35, RPS2, TOP1, PPIB, CADPS2, WWTR1, COX5B, LUC7L2, LRPPRC, TRIM25, SYNCRIP, NAP1L4, WTAP, FARSA, MRPS31, FSTL1, CCT7, CSTF2T, TRIM28, ABCF3, FTSJ3, PSMA3, EEF1G, THOC2, AKAP8, HYPK, DECR1, FUBP1, NMT1, RAB7A, GTPBP4, SZRD1, NAP1L1, CDCA3, ISCA2, TSLIG2, RNPEP, AIFM1, COPA, EIF5B, SRSF6, NOPCHAP1, IGF2BP3, RPS5, HUWE1, YWHAE, SEPTIN11, SNAPIN, C1orf122, SNRPA1, IGF2BP1, MYBBP1A, NHERF1, ZNF148, PSMD4, DDX39B, SEC24C, AKAP12, MED4, RPL7A, RSRC1, CYB5A, EZR, OSTF1, MYOF, FAM120A, HNRNPA0, RPS3A, LRRFIP1, BOLA1, USF1, FBXO7, SLC25A5, C9orf78, CNOT12, VTI1B, MAP1S, ATF7IP, RSL1D1, CACUL1, TSTD1, TCEA1, CD2AP, PPP1R10, GAPVD1, MTPN, P4HB, RBBP6, KLC3, HNRNPL, DEK, ATP5PF, MYL9, RPS20, NDUFV3, DBI, TARS1, TNNC1, RCC2, LDHB, PHRF1, DNAJC8, PCMT1, GSN, EIF3F, HIRIP3, MYH14, MRPS34, NHERF2, MAP7D3, CLSPN, SRSF11, ZNF830, RRP1B, FKBP2, PNISR, MYH9, ATP6V1A, ATP1A1, TXNDC5, ATP6V1F, MAP2, LSM14A, TXLNA, GAB1, TAX1BP3, TXN, HNRNPF, MBD2, WARS1, MECP2, ALMS1, C1orf198, VAMP8, UBE2G1, SIN3A, SPTAN1, NIPBL, EEA1, HINT1, PSMF1, NOL7, YWHAZ, BLOC1S3, AHNAK, PTBP1, TACC2, UPF2, PRKAR1A, NCOA3, EGFR, PSMB2, ZRANB2, RABEP1, PARP1, MEA1, SRSF4, LAMC1, LAMTOR5, C19orf25, WIPF2, PNP, YWHAQ, ARCN1, NDUFS4, PELP1, HNRNPH3, DYNC1H1, PAK2, RPL38, SQSTM1, GSTP1, ALDH18A1, TAF10, NENF, KLRG2, GCSH, NOP2, BTF3L4, RBM42, RPS21, PPA1, POLR1G, TNS3, REPS2, CCDC186, TMEM214, RRM2, ZC3H4, F11R, UBXN7, FAM50A, LZIC, SYAP1, ENO1, DDX21, SUMO1, MDH1, DLST, ATXN2, PHIP, AAMDC, TPBG, FH, EIF4G2, NOL3, RPRD1B, DNMT1, PLCB3, PALM2AKAP2, EIF5A, YBX3, HSPH1, SRSF2, TGOLN2, SRI, CLU, IVL, DNAJC2, MYCBP, ARFGAP2, ARGLU1, MAPRE1, WASF2, KAT7, PSME3, FKBP3, HOOK3, PDCD6IP, NDUFA8, SLC49A4, NDUFAF2, PCDH1, CCT4, SAFB2, REPS1, TRA2B, TMEM109, PPP1R14B, EIF4G3, TSR2, TPM1, RNPS1, EIF4A1, PRPF6, PAIP2, YTHDF3, TIMM8B, CDKN2AIP, FKBP10, BSG, RAVER1, CARHSP1, LEO1, RAMAC, PJA2, ASS1, ZNF326, H1-3, YWHAB, HSPA5, HMGB3, RPS14, ELAVL1, H1-5, UQCRB, PA2G4, RHPN2, TIMCC, WASL, EVPL, RPN1, MAPK1, LGALS3BP, TRAFD1, BAD, SART1, AKT1S1, PLEKHA7, EIF4B, POLR2M, HMGN5, STOM, PDAP1, AGFG1, BSDC1, SFN, POLR1D, S100A9, DLAT, SH3GLB2, NSFL1C, CHMP4B, ZGPAT, MAP7, CAND1, NFYB, COBL, SSR1, CSE1L, MPLKIP, CTNNA1, RBM17, GNG10, CNN3, CHCHD3, DYNC1I2, TIMM10, VAPA, NDUFS6, PABIR2, PPFIBP1, TOM1, RABIF, SNCG, TSC22D4, HABP4, MAGED1, AVEN, SACK1H, TFAM, DIAPH1, RPL13, CDK5RAP3, BID, MISP, PRP4K, ILF3, SOD1, OSGEP, CCT5, SNX12, SUMF2, PNN, KIF2A, SUB1, CNPY3, OXR1, HNRNPU, WRNIP1, AKAP13, ATG3, PRNP, ETHE1, ORC2, SLIRP, UBQLN2, PDCD5, CCDC6, TNRC6B, SURF6, NUMB, MUC1, GMFB, STAU1, RPL21, MIA2, S100P, HSPA4, SSRP1, GADD45GIP1, SLC39A6, TOR1AIP2, STX7, MYL6B, SOX2, ERCC6L, IRF2BP2, APC, EIF4EBP1, MIEN1, SYF2, TPD52, CHERP, PSMD13, NOP14, DDX46, HADHB, UBAP2L, HSPA4L, LPP, HYCC2, SAP30BP, FTL, ZFYVE19, EML4, WNK1, CDC5L, WBP11, U2AF1, SDC4, LIN52, ME2, YTHDF1, JUP, OAT, CXADR, GGCT, PSME1, INTS12, HSPB1, LRBA, CCDC124, ARL6IP5, CCT8, PSMD6, DPF2, TCERG1, POMP, SPAG7, HSBP1, RBM3, RRS1, CPD, PSPC1, ITGAV, PPP1R12C, COBLL1, RPL3, DNAJA2, LETM1, TALDO1, PGRMC1, GATC, DHX38, CGN, MYH10, CPSF6, GLCCI1, PDLIM2, ARID1A, HNRNPK, DDX42, CLNS1A, NUP214, POLR2D, G3BP1, PSMD3, RRP15, COMT, PSMA7, PPP2R1A, PRDX1, MSX2, SH3GL1, HNRNPD, DDAH2, VPS26A, PSAT1, SYNJ2, CMPK1, PSMD1, EIF1, U2AF2, EPN2, NEBL, DIDO1, SCAMP3, CAV1, MEAF6, NAA10, ZNF207, PRKRIP1, CASC3, EIF2S1, CRK, PSMA1, KDM3B, UBE2M, LMNB1, SND1, VASP, C6orf132, DNAJB2, EIF3B, ZNF185, PABPC1, GTF2F1, SUPT16H, ACLY, LRPAP1, GLO1, SNAP23, SP100, PFDN6, ERC1, ADRM1, SEC16A, PTMS, SRSF1, LEMD2, PPP2R5D, HMGN3, SCAMP1, EIF4A3, CTNNA2, MAP1B, VAPB, LMO7, TUFT1, BAG3, HDLBP, RPS25, VIM, BLOC1S2, GCFC2, NUP42, NCOA2, CTSD, SKP1, RRBP1, YAP1, SLBP, PHGDH, DENR, MAX, CCDC9, SRSF3, DSP, FIP1L1, MEF2D, UQCC2, BAG1, DSC2, NFU1, COX5A, ACTN4, CALU, SRRM2, CHMP2A, REXO2, PKN2, RWDD1, GDI2, PAFAH1B3, COA7, SVIL, CD63, DUT, RBM10, ARK2N, CCS, LAMB1, IARS2, PDLIM1, MBNL1, PSMC5, ADAM9, LAMC2, G3BP2, RTF2, SHC1, PTPN11, UGGT1, TPI1, FAM107B, FLYWCH2, LIMA1, TRIM29, ATP5ME, PLIN3, PAFAH1B2, EPN3, RAPH1, SCEL, VTA1, MFAP1, SETD7, UBFD1, GNS, CETN3, AGR2, HMGA1, EIF4ENIF1, ECHS1, LSM3, ATP1B3, GLRX5, RBBP4, HNRNPH2, PDIA4, AP2A1, PPM1G, CCDC50, DHRS3, NAGK, LAMP2, PHF23, LSR, RBM8A, TMX1, ASNSD1, PSMC4, CDKN1B, LTV1, COPRS, PDIA3, STX12, CCT6A, RBM27, TIPIN, AAK1, ADK, BRD4, CUTA, LRRFIP2, RGCC, CHMP2B, MPHOSPH10, NUDC, FMR1, ANXA1, USF2, TMPO, CWC25, EPS8L1, PYGO2, SPRY1, UBE2L3, DNAJB6, SRSF5, LRRC59, NDUFA7, SIPA1L1, RAB11FIP1, PBXIP1, S100A10, PCYT1A, EEF1B2, SRFBP1, RAI1, ACBD7, TAGLN2, TJP1, SRP9, MRRF, HSPA1A, PALLD, FXR1, SF3A1, STX8, CRTC1, CSDE1, RPL22, MRPS5, GOLM1, SH3BP5L, ZNF593, KHSRP, C1QBP, UBQLN4, NUP153, ZC3H18, ACP1, PHACTR4, RNF168, SNRNP27, TACC3, VDAC2, IQGAP1, DNAJC9, ZYX, PPID, TMF1, HS1BP3, SNRPD2, HCFC1, USP10, KNOP1, TUBB4B, HMGCS1, NPEPPS, BOP1, DBN1, CCDC86, SSBP1, FGFR1OP2, PLS1, PDLIM5, XAGE2, PABPC4, KIAA1671, HTATSF1, PPIA, NUP50, XRCC6, RPS27, RUVBL1, GOLIM4, ATP5IF1, AHCY, TPR, CHTOP, MFF, ATAD3A, AIF1L, HNRNPAB, PIN4, MUC20, DNASE2, SLC39A10, MARCKSL1, HNRNPUL1, MACF1, TRIP11, KARS1, BAG6, MAGED2, DNAJB14, SNX18, PXN, GTF2B, PRPF40A, SLC38A10, ANXA5, GSKIP, CHTF8, FAM114A2, CCT2, TCEAL4, TUT4, ROBO1, RELCH, TOR1AIP1, HSP90AA1, CAPZB, HNRNPC, ATP5PD, LGALS1, HEXIM2, DST, GIGYF2, CC2D1A, C15orf40, AHCTF1, PLEKHA6, LUC7L3, TCP1, S100A14, UBA1, S100A11, MAP7D1, TARDBP, FNBP1, RPL23A, MTCL1, CACYBP, GOLM2, CLTA, RBM47, APP, EIF2S2, LBR, PTK7, PRR15, PODXL2, HSP90B1, UBXN4, YTHDF2, APEX1, MSLN, CTNNB1, FXN, AARS1, PACSIN1, PRPF31, IRF2BPL, SEC31A, CIRBP, SAFB, LENG1, KMT2A, CWC27, PDRG1, DNTTIP2, RNF214, BCL9L, MPRIP, C12orf57, LEMD3, URI1
Column: mmc4.xlsx-ABC-1-Symbol

Paper: PMC8313754 (part 2 of 4)
